Gene lists read by software from the paper's tables and supplementary files (Rummagene). Names were converted to human gene symbols, whatever the organism studied; row order is not kept.

Genes (84): BET1, BMP2K, BTG1, BUB3, C16orf82, C18orf54, C21orf91, C4orf33, CD36, CD55, CDK3, CDK5R2, CDKN2C, CEP152, CLDN19, COX17, CRISP3, CYLD, DAZL, DBF4, DMRTA2, DNAJC9, DR1, DYNLT5, EXTL2, FAM111A, FBXO5, FER, FGF7, FOXF1, G2E3, GADD45A, GAPT, GMFB, GNAT3, GUCY1B1, HPCA, IFI44, KBTBD8, KIF20B, KIRREL2, KLK15, KLRF1, KLRG1, KRT86, METTL15, MRPS18C, MTHFD2L, MTPN, MYL12A, MYORG, NAP1L1, NHLRC2, OGFRL1, PDCD10, PERM1, PIK3C3, POU1F1, PRKACB, PTTG1, RAB32, RAET1G, RBP4, RECQL, RELCH, RIMOC1, RIPK2, RTN4, RTP1, SAMD11, SAMD9, SCGB2A2, SMC4, SOD3, SPX, TLR10, TMEFF2, TSSK3, TYRP1, UTP3, VRK1, WTIP, ZFAND5, ZNF385D
Column: 12863_2022_1061_MOESM1_ESM.docx-0-genelist
Caption: genes and all samples were included for downstream analyses. The network was reconstructed, and **1**  Additional file 1

Genes (82): AGT, AKR7A3, ARHGEF19, ASIC3, ASPM, BMP7, C1QL1, CALY, CASTOR2, CCDC112, CCDC71L, CCDC82, CCNH, CEP44, CLDND2, CLPSL2, CTNNB1, DEFB129, DIO3, DIPK2A, DLX4, DUS4L, ENPP4, EPM2AIP1, ETAA1, EXOC1, FCRLB, FGF3, FSBP, GCA, GHRHR, GNRH2, GOLT1B, GPR142, HMGB1, HMGN2, KCNRG, KLK14, KLRC4, LHX3, LRIT1, MAL, MAP1LC3C, MAP3K7, MAPK15, MFF, MTBP, NAP1L5, NIPSNAP3B, NOTUM, ONECUT3, ORM1, PARP8, PHF20L1, PHIP, PSMD6, RAB11FIP2, RAB14, RAD21, RAP2A, SATB1, SFN, SLC12A2, SLC25A36, SLC38A2, SLC39A10, SPATA31C1, SSX2IP, STX19, SUCO, TEX15, TIGD2, TIPARP, TLCD3B, TMEM170B, TMEM179, TRMT1L, TSLIG3B, UGT2B28, USP15, USP47, ZDHHC21
Column: 12863_2022_1061_MOESM1_ESM.docx-1-genelist
Caption: genes and all samples were included for downstream analyses. The network was reconstructed, and **1**  Additional file 1

Genes (63): ACY3, ADAM22, ADAMDEC1, ADAMTS2, ADAMTSL5, ADAT2, ADCY1, ADGB, ADO, AEBP1, AGR3, AGRP, AJUBA, ALG10, ALG3, ALKBH2, ALKBH6, ALKBH7, ALPG, AMBP, ANAPC11, ANGPT1, ANKLE1, ANKRD23, ANKRD31, ANKRD36, ANLN, ANO1, ANXA1, APH1A, APOL2, ARF6, ARFRP1, ARHGAP15, ARHGAP18, ARHGAP33, ARHGAP39, ARHGEF10L, ARHGEF16, ARID3C, ARMC6, ARPC5, ARTN, ASB6, ASL, ASPDH, ASPG, ASS1, ATOH8, ATP2B2, ATP2C1, ATP5MC1, ATP6V0E2, ATP8A1, AVP, B3GAT1, B3GNT9, B4GALNT1, BANK1, BAP1, BARD1, BBS12, BCL2L12
Column: 12863_2022_1061_MOESM1_ESM.docx-2-genelist
Caption: genes and all samples were included for downstream analyses. The network was reconstructed, and **1**  Additional file 1

Genes (22): C21orf91, C4orf33, DBF4, G2E3, GAPT, GNAT3, GUCY1B1, KIF20B, KIRREL2, KLRG1, METTL15, MTHFD2L, NHLRC2, PIK3C3, PRKACB, RELCH, SAMD11, SMC4, SOD3, TLR10, TYRP1, VRK1
Column: 12863_2022_1061_MOESM1_ESM.docx-3-Intercept
Caption: genes and all samples were included for downstream analyses. The network was reconstructed, and **1**  Additional file 1

Genes (5): C21orf91, C4orf33, DBF4, GAPT, VRK1
Column: 12863_2022_Article_1061.nxml--Gene_stable_ID; 12863_2022_Article_1061.nxml--Gene_name
Caption: greater than 0.5 were selected as the input for the elastic net model (Table S**1**)  Gene expression changesC21orf91C4orf33VRK1DBF4GAPT

Paper: PMC9241275
